Gene lists read by software from the paper's tables and supplementary files (Rummagene). Names were converted to human gene symbols, whatever the organism studied; row order is not kept.

Genes (71): LAMA2, SORCS3, DCC, LRP1, PHACTR1, APOC1, FHIP2B, IFT81, MAD1L1, FGF6, HPSE2, MIPOL1, IRAG1, MEF2D, CELF4, SOX5, ATAD2B, SUGCT, CPSF6, IQSEC3, SP4, POM121L2, RAB5B, SLC24A3, PSRC1, PCDH9, LATS1, VPS33B, CRHR1, FAF1, NUFIP2, BLTP3A, NSD1, TSPAN12, DPEP1, FHL5, SPINK2, NOL4L, SLC22A3, PLEKHA1, LRCH1, INTS3, CPS1, ABHD17C, NCAM1, ONECUT2, ROBO2, WSCD2, SLC39A8, TRPM8, TMEM51, PTK2, PKD1L3, KCNN2, GDF5, TCF4, SGIP1, AFF3, RABGAP1L, NLGN1, FOXP2, RPRD2, CFDP1, ATXN2, SUPT3H, RERE, FXN, CEP170, NRXN1, HORMAD2, ASTN2
Column: pgen.1010977.s002.xlsx-D-Unnamed_13; pgen.1010977.s002.xlsx-M-Unnamed_2
Caption: A, and B in **S1 Data**  Index of Supplementary Tables by order of appearance.(XLSX)  Click here for additional data file

Genes (55): LRP1, DPEP1, FAF1, SUPT3H, SPOCK2, RNF123, SP4, SLC24A3, RPRD2, PLEKHA1, ASTN2, PRC1, RABGAP1L, CIART, HPSE2, IFT81, ARMS2, UQCC1, NSD1, FOXP2, BTN2A2, MACF1, CFDP1, NUFIP2, SLC39A8, LRCH1, NOL4L, NCAM1, SORCS3, FHL5, MAPT, SPINK2, FGF6, CPSF6, PHACTR1, IRAG1, ACKR5, GDF5, RBM6, MEF2D, WSCD2, DCC, ONECUT2, ABHD17C, AFF3, SOX5, TRPM8, CDKN2C, TMEM51, LATS1, SUGCT, FXN, PTK2, TSPAN12, ILRUN
Column: pgen.1010977.s002.xlsx-F-Unnamed_11
Caption: A, and B in **S1 Data**  Index of Supplementary Tables by order of appearance.(XLSX)  Click here for additional data file

Genes (24): SGIP1, SLC22A3, PCDH9, LAMA2, MAD1L1, RAB5B, TCF4, INTS3, RERE, PSRC1, FHIP2B, APOC1, CELF4, ATAD2B, NRXN1, PKD1L3, IQSEC3, KCNN2, NLGN1, CPS1, ROBO2, MIPOL1, ATXN2, HORMAD2
Column: pgen.1010977.s002.xlsx-G-Unnamed_13
Caption: A, and B in **S1 Data**  Index of Supplementary Tables by order of appearance.(XLSX)  Click here for additional data file

Genes (53): TRPM8, RABGAP1L, FHL5, STAG1, POM121L2, LRP1, ATAD2B, CPSF6, SORCS3, FHIP2B, CRHR1, SOX5, PHACTR1, NLGN1, NCAM1, SPINK2, VPS33B, SLC39A8, FAM120A, CFDP1, LRCH1, HPSE2, DPEP1, IQSEC3, SGIP1, NOL4L, IRAG1, ILF3, CADM1, PSRC1, FOXP2, ROBO2, RAB5B, BLTP3A, WSCD2, PCDH9, APOE, CDKN2C, PTK2, SUGCT, PKD1L3, ASTN2, MEF2D, MAD1L1, ATXN2, LAMA2, GDF5, AFF3, SDCCAG8, DCC, ARMS2, FGF6, SP4
Column: pgen.1010977.s002.xlsx-K-Unnamed_9
Caption: A, and B in **S1 Data**  Index of Supplementary Tables by order of appearance.(XLSX)  Click here for additional data file

Genes (354): CHST6, ALDH2, SLC39A8, NSF, LIF, KATNA1, HFE, FOXP2, LRCH1, P4HTM, SORCS3, FAM120AOS, ZKSCAN8, IMPDH2, CSDE1, RUNX2, HVCN1, DAG1, INTS3, HJURP, PSRC1, ZKSCAN4, NOL4L, DCC, H2AC13, CACYBP, PRELID1, NCAM1, RERE, BRAP, H1-5, SLC22A3, H2AC11, SPDEF, PABPC4, LAMA2, NKAPL, BTN1A1, C3orf62, TARS2, ZSCAN31, ZSCAN23, ZMAT5, SP4, RPS26, TOMM40, ASXL1, TRIM38, ZSCAN12, MIPOL1, INKA1, GPX6, SLC25A20, BANK1, CCDC71, BTN3A2, AMT, APH1A, IFT81, IP6K1, NCKIPSD, AP1G1, H3C12, ATXN2, SDCCAG8, NAB2, RPL6, CRHR1, APOE, ZKSCAN3, KLHL29, RAET1E, SIKE1, TRAFD1, PGBD1, ATAD2B, SLC75A1, GRK4, H2BC5, VPS33B, ECM1, LAMB2, BMP8A, GINM1, PRSS16, NLGN1, AMPD1, RAB24, SCUBE3, SCGN, CDHR4, TTC24, H2AC6, PHB1, ATP2A2, MTMR3, CAMKV, UFL1, LRP1, CCDC18, WSCD2, RBM5, IQGAP3, PRPF3, MACF1, DPEP1, H1-2, PLEKHA1, RPRD2, RABGAP1L, PHF2, BTN3A1, FHIP2B, NRAS, PMEL, CNNM1, HECTD4, AGO2, DENND2C, WDR6, CCDC63, TRAIP, LANCL1, ZSCAN9, MRPS14, ZNF311, CHST3, CFDP1, OR2J1, KLF7, OR2B2, TSPAN12, GDF5, ZNF821, CDKN2B, WNT3, HMGN4, RCCD1, IP6K2, NRXN1, TCTN1, SLC17A4, MTF2, H4C11, SPPL2C, ERBB3, BLTP3A, FAF1, IP6K3, USP19, NOP14, NEMP1, RDH16, NAA25, CDKN2C, TSHB, MFSD2B, GMPPB, ADAMTSL4, TAC3, H2BC15, PCMT1, FAM216A, ARMS2, MAPKAPK5, SLC27A3, LRRC37A, PACSIN1, SDR9C7, NUFIP2, PHACTR1, QARS1, BCAR1, RAB5B, ARIH2, SBSPON, C20orf173, SYCP1, BTN3A3, MYO1A, UBA7, ARPC3, MST1R, ASTN2, KLHDC8B, SUPT3H, TMEM170A, BTBD16, ARL17A, H1-1, ANKS1A, PLEKHM1, ASCC2, POM121L2, MST1, TRIM27, FGF6, CEP250, IKZF4, IQSEC3, MEF2D, PPP1CC, BCAS2, HORMAD2, ROBO2, CELSR2, SUOX, PRKAR2A, OR2B6, GPN3, RAET1G, MAPT, CDKN2A, ANP32E, WDCP, HR, DPYD, ILRUN, BTN2A1, PCDH9, SLC17A2, ZNF322, TTC6, ITPK1, H2BC11, UQCC2, C12orf76, IST1, ADD1, IRAG1, RNF123, AMIGO3, LRP11, H2BC4, TCF4, TCP11, H4C3, FAM120A, TSPAN2, LRRC37A2, GNAT1, USP4, TERF1, SUGCT, NOA1, PPIL4, ANAPC7, HTRA1, FGFR4, NSD1, CDK2, OR2B3, FOXA1, YEATS4, RHOA, UNC45A, TRPM8, OR2W1, QRICH1, APOC1, SCAND3, H2BC13, SPAG4, STAT6, TMEM51, NGF, MFHAS1, RBM6, ZNF165, ABHD17C, SLC17A1, CIART, ZNF76, MLN, SPOCK2, ONECUT2, CPS1, ITPR3, MON1A, KIF3B, CELF4, SEMA3F, H1-6, UBXN2A, CRYBA1, SH3BP2, H2BC12, ING3, SLC17A3, CEMIP, UQCC1, LATS1, SGIP1, ZBTB39, FHL5, IHO1, H3C4, UQCR10, ACAD10, BTN2A2, APEH, FXN, CARMIL1, SNRPC, CABP7, KANSL1, DMRTA2, NDUFAF3, NECTIN2, SLC24A3, ERGIC3, HPSE2, RC3H1, SOX5, ZNF184, C1orf54, OR2J3, ABT1, CEP170, AFF3, PTPN11, ZSCAN16, PPP1R3B, ARHGAP27, PTK2, TMED5, DR1, OR2J2, CA10, NICN1, MXD3, MAD1L1, GPR52, PPTC7, NUP43, CPSF6, ZNF391, STH, ARL17B, LYZ, SACK1C, ATXN1L, BSN, H2AC7, GPX1, DALRD3, CIMIP7, SH2B3, TCTA, PRC1, CA14, VPS29, SLC25A21, RAD9B
Column: pgen.1010977.s002.xlsx-N1-Unnamed_4
Caption: A, and B in **S1 Data**  Index of Supplementary Tables by order of appearance.(XLSX)  Click here for additional data file

Genes (376): H2BC12, H2AC12, MEF2D, MAD1L1, GPX6, LRCH1, SUOX, LAMA2, QRICH1, LRP1, NRXN1, CSDE1, WNT3, ZNF391, KANSL1, RPS26, ATP2A2, SPOCK2, NDUFAF3, PACSIN1, H4C4, OR2J2, ZSCAN9, H2AC17, TSPAN2, BLTP3A, TRPM8, KLF7, GMPPB, CPSF6, MFSD2B, BMP8A, LRRC37A, IFT81, MRPS14, IP6K3, NGF, PLEKHA1, FAF1, BTN2A1, PPTC7, UQCC2, ACAD10, SDCCAG8, HMGN4, HVCN1, RNF123, LANCL1, ITPK1, PTK2, ATXN1L, BSN, TCP11, BCAS2, RBM6, RERE, SPDEF, GPN3, SPPL2C, OR2W1, KLHDC8B, ING3, ATAD2B, SIKE1, CABP7, SEMA3F, SUPT3H, WDCP, TAC3, MYO1A, SOX5, SLC17A3, H2AC14, KIF3B, C1orf54, H2BC14, SH2B3, H3C1, TCTA, HORMAD2, ASXL1, CA14, H4C13, DALRD3, H4C12, CIART, PCMT1, ALDH2, RHOA, PRSS16, RUNX2, PRPF3, ARMS2, H4C11, IP6K2, SACK1C, TARS2, H4C3, MLN, MST1R, SH3BP2, ANKS1A, FAM120AOS, RPRD2, H1-6, PRC1, BTN3A2, H2BC17, RCCD1, APH1A, CHST6, NAB2, CARMIL1, SLC22A3, TSHB, H4C5, HR, ARL17A, NOP14, LYZ, SUGCT, ZNF184, H2AC15, MTF2, ZNF165, P4HTM, AP1G1, ERGIC3, APEH, H2BC5, AMT, H2BC3, WSCD2, OR2B3, PLEKHM1, DPYD, BTBD16, SORCS3, PHACTR1, UBXN2A, SLC75A1, BANK1, KLHL29, ZMAT5, IKZF4, LAMB2, GPR52, BTN3A3, SDR9C7, USP19, H1-1, HECTD4, IMPDH2, CHST3, GNAT1, NAA25, APOC1, FAM216A, TMEM170A, IQSEC3, CIMIP7, H4C1, MXD3, SP4, MFHAS1, GINM1, H3C12, OR2B6, ROBO2, ZSCAN31, AMPD1, H2BC11, RBM5, TMEM51, CELSR2, SPAG4, CCDC63, DAG1, OR2B2, PGBD1, H1-5, ZSCAN23, STH, NRAS, ILRUN, UQCC1, CPS1, C3orf62, RAB5B, ANP32E, ONECUT2, MRPS21, BTN2A2, SBSPON, UNC45A, NEMP1, ERBB3, SCUBE3, UFL1, SGIP1, H2AC4, SNRPC, TTC6, ASTN2, NLGN1, H1-2, AFF3, H3C4, NUFIP2, GPX1, SLC25A20, H3C2, CA10, PCDH9, CDKN2A, VPS33B, FOXA1, H3C10, LIF, SLC17A4, MACF1, CCDC18, NECTIN2, TERF1, RAB24, H4C2, TMED5, CFDP1, CRHR1, H2BC13, STAT6, AGO2, ZKSCAN4, ZKSCAN3, MTMR3, ADD1, CRYBA1, POM121L2, PRKAR2A, LRP11, FXN, SLC17A2, PRELID1, H2BC15, TRAIP, RAET1E, ARPC3, FOXP2, DENND2C, ITPR3, CEP250, MST1, BCAR1, LATS1, IHO1, IQGAP3, RPL6, NSF, USP4, H3C11, VPS29, PHB1, CEP170, SCGN, LRRC37A2, SYCP1, CAMKV, SLC17A1, UQCR10, PPP1CC, TTC24, SLC24A3, H2AC13, TSPAN12, NCAM1, DR1, CACYBP, HPSE2, TOMM40, H2AC7, WDR6, TCTN1, H3C8, CCDC71, FGF6, RC3H1, FHIP2B, ARIH2, INKA1, ARHGAP27, SLC27A3, GDF5, RABGAP1L, NKAPL, H2AC11, CDKN2B, PABPC4, C20orf173, ZBTB39, ZNF322, GRK4, AMIGO3, OR2J3, CELF4, FAM120A, TRIM38, FHL5, MAPKAPK5, YEATS4, C12orf76, ABHD17C, ARL17B, ZNF821, DPEP1, PMEL, CNNM1, OR2J1, INTS3, SCAND3, SLC25A21, IP6K1, H3C3, ZNF311, ANAPC7, ZKSCAN8, PTPN11, ECM1, DMRTA2, IRAG1, ATXN2, BTN3A1, PHF2, BTN1A1, ZSCAN12, ABT1, MON1A, IST1, RDH16, ZSCAN16, NUP43, DCC, PPIL4, CDHR4, CDK2, NCKIPSD, HJURP, RAET1G, TCF4, NSD1, PPP1R3B, ZNF76, CDKN2C, NOL4L, HTRA1, H4C9, NICN1, H2AC16, RAD9B, TRAFD1, UBA7, H2AC6, MIPOL1, CEMIP, NUDT18, HFE, PSRC1, FGFR4, APOE, BRAP, ADAMTSL4, SLC39A8, NOA1, TRIM27, KATNA1, ASCC2, MAPT
Column: pgen.1010977.s002.xlsx-N1-Unnamed_5
Caption: A, and B in **S1 Data**  Index of Supplementary Tables by order of appearance.(XLSX)  Click here for additional data file

Genes (211): PTK2, ING3, ZSCAN23, PMF1-BGLAP, SPDEF, PFN4, CUZD1, ZNF391, ITGA7, TRIM32, CEMIP, UFL1, BTN2A2, PLEKHM1, UCN2, SCAND1, TARS2, MAFK, ZSCAN31, CRACDL, FHL5, ALDH2, KATNA1, ARMS2, SUPT3H, HP, NSF, TXNL4B, MST1, COMMD7, HPCAL4, CEP170, WDCP, PRDX6, RPS26, LPA, TMA7, PHF20, DCC, TMEM170A, PLEKHA1, RABGAP1L, BLTP3A, DENND2C, ERGIC3, QRICH1, ARL17A, CPNE1, STH, BTN3A1, ZNF165, BMP8A, AKAP3, RGS14, CABP7, PPP1CC, H4C3, PRKAR2A, LYZ, KANSL1, ULBP1, SNRPC, KIF3B, MRPS14, ARIH2, HMGN4, RPS10-NUDT3, RBM6, DPYD, CRHR1, ATXN1L, SPPL2C, ANKRD45, HSD17B6, PPIL4, TERF1, C6orf62, BSN, UBXN2A, NAA80, MAPT, SHISA5, SDCCAG8, VPS29, HPR, S100A13, STAT6, CLPS, CUTA, SERPINC1, UBA7, PRSS16, MAP1LC3A, ONECUT2, HORMAD1, MTFP1, ZSCAN16, SLC45A1, KIAA0319, MSRA, CAMKV, HR, DMTN, CNNM1, FXN, BTN3A3, GRK4, BTN3A2, MACF1, GINM1, H2BC13, FAM120AOS, ZKSCAN3, ASCC1, ANKS1A, ZSCAN9, GMPPB, ABHD17C, CPED1, UQCC1, LRRC37A2, NAXE, WNT3, NICN1, HYAL3, C12orf76, RNF123, LATS1, ILRUN, POM121L2, CDKN2B, PCMT1, BTN2A1, MIPOL1, LGI3, LRRC37A, USP4, SLC24A3, LANCL1, GIT2, CHST3, RCCD1, RPRD2, RAET1G, FAM228A, MXD3, SUOX, H1-2, SLC22A3, TMED5, TP53I3, DYNLT5, ECM1, MYL6B, YEATS4, TNKS, IFT81, RDH16, HTRA1, RPL10A, P4HTM, NKAPL, RNF141, CTSK, ARL17B, LRPAP1, SLC39A8, NCKIPSD, H2BC4, H4C8, CHTOP, HJURP, CFDP1, CTRB1, ZKSCAN8, MAPKAPK3, CTSS, NSMCE4A, DALRD3, ULBP2, FAM228B, CDKN2A, CPS1, DR1, SLC9C2, GDF5, H4C11, S100A16, HEMK1, NDUFS5, TCTA, ACADL, PPTC7, ERBB3, TREX1, AMT, FAM216A, GPX1, DARS2, NUP43, SEMA3F, LRP11, SDR9C7, NUFIP2, GPR52, WDR6, TULP1, CEP250, IP6K2, LRCH1, CDKN2C
Column: pgen.1010977.s002.xlsx-N2-Unnamed_4
Caption: A, and B in **S1 Data**  Index of Supplementary Tables by order of appearance.(XLSX)  Click here for additional data file

Genes (215): ZSCAN23, LRRC37A2, MAFK, P4HTM, ZKSCAN8, SDR9C7, NUFIP2, UQCC1, RAET1G, BTN2A2, GDF5, ULBP1, RNF123, PPTC7, PMF1-BGLAP, CRACDL, PLEKHA1, ARL17B, SLC9C2, NCKIPSD, FAM216A, SLC39A8, BTN3A1, ZSCAN9, CHST3, COMMD7, BTN3A3, CEP170, ZNF165, SDCCAG8, CUZD1, CDKN2B, CPS1, SERPINC1, ASCC1, PRDX6, PRSS16, RPL10A, HJURP, ARIH2, WDCP, TMA7, PFN4, BSN, RUMY3, BTN2A1, S100A13, HORMAD1, ONECUT2, USP4, MTFP1, H4C11, WDR6, LRCH1, NUDT18, CPED1, SPPL2C, UFL1, SPDEF, PTK2, DENND2C, H2BC14, RPS26, GINM1, H1-2, LYZ, LGI3, RGS14, BLTP3A, TP53I3, SLC22A3, CTRB1, S100A16, GIT2, RABGAP1L, ZKSCAN3, BTN3A2, H4C13, SLC45A1, GPR52, LANCL1, HTRA1, HPR, CLPS, STAT6, TMED5, HEMK1, DCC, KIF3B, MXD3, SHISA5, TCTA, RCCD1, VPS29, DMTN, H4C2, MST1, MSRA, UBXN2A, CEP250, NSF, MIPOL1, NICN1, MAPKAPK3, H3C3, ALDH2, CTSS, UBA7, H4C8, MAPT, ANKS1A, SUOX, YEATS4, C6orf62, AKAP3, CRHR1, RPS10-NUDT3, NUP43, POM121L2, CNNM1, CAMKV, TNKS, RNF141, TERF1, LATS1, HP, LRPAP1, HMGN4, GRK4, NDUFS5, KATNA1, DPYD, DYNLT5, RPRD2, PCMT1, TARS2, ANKRD45, CDKN2C, ZSCAN31, FAM228A, ULBP2, AMT, QRICH1, MACF1, MAP1LC3A, MYL6B, RDH16, H4C3, ARMS2, PHF20, DR1, ECM1, ZNF391, TXNL4B, ACADL, SEMA3F, ING3, TREX1, FHL5, IFT81, ERBB3, HSD17B6, CUTA, WNT3, CABP7, ABHD17C, ATXN1L, ERGIC3, SLC24A3, CDKN2A, KIAA0319, PLEKHM1, SNRPC, HR, CPNE1, DALRD3, FXN, CHTOP, ITGA7, LRP11, CTSK, TRIM32, ILRUN, IP6K2, FAM228B, CFDP1, LPA, LRRC37A, NKAPL, C12orf76, FAM120AOS, TULP1, BMP8A, ZSCAN16, MRPS14, RBM6, GMPPB, PPIL4, PPP1CC, HPCAL4, H2BC13, SUPT3H, STH, UCN2, NSMCE4A, ARL17A, DARS2, TMEM170A, CEMIP, PRKAR2A, GPX1, KANSL1, HYAL3, NAXE, SCAND1
Column: pgen.1010977.s002.xlsx-N2-Unnamed_5
Caption: A, and B in **S1 Data**  Index of Supplementary Tables by order of appearance.(XLSX)  Click here for additional data file

Genes (349): ERI1, NCOA6, P4HTM, LSMEM2, BTN3A2, RNF11, DDX41, ARPC3, MAFK, TMEM115, H2BC13, ETV3L, GINM1, BCAR3, IP6K1, ZCCHC14, HAPLN2, H3C13, RHOA, HYAL2, ZSCAN12, DAG1, ZNF76, ATRIP, PLD5, H2BC11, BPIFB6, NDUFS5, IMPDH2, H2AC13, H3C4, INTS1, SCUBE3, KLHL29, C20orf173, ATP5F1B, RBM5, PLEKHM1, SF3B4, RCCD1, CELSR2, FAM216A, GIT2, GDF11, RASSF1, PMF1, GFAP, BTN2A2, PCMT1, ARHGAP9, TIMELESS, IFT81, HEMK1, MARVELD3, DMTN, H1-3, STH, ARL17B, SPPL2C, NICN1, PRKAR2A, GNGT2, SPRYD4, AP1B1, NHLH2, CCDC71, SLC39A5, H2AC7, GPX1, CDHR4, SLC17A3, FGFR4, RAET1G, REEP4, ELFN1, PLEKHA1, TULP1, C3orf18, SLC25A20, PLAGL2, ZSCAN16, POM121L2, BLOC1S1, C3orf62, BTN1A1, DBF4B, CNNM1, SNX8, MYL2, ATP2A2, PACSIN1, NACA, H2BC12, H1-4, CAMKV, PPTC7, PSMG3, BCAR1, MON1A, PROCR, HEXIM1, TRAIP, LRRC37A, OR2H2, HTT, ADAR, CREB3L4, PFN3, SLC6A13, ZNF184, SPATA32, B4GALT7, CIMIP7, MYLK2, TMEM184A, CCDC51, SNRPC, ANKRD13A, HPS1, SEMA3F, DBN1, TMA7, ANAPC7, CTRB2, BSN, UBD, NXPH4, TP53I3, ABI3, TNIP2, ZBTB39, GABBR1, QARS1, LAMB2, ZNF322, GNAI2, MFHAS1, MTMR11, USP4, AHCY, PLEKHO1, COL7A1, GNAT1, SLC26A6, GAS2L1, SDCCAG8, PAICS, SORT1, HSD17B6, CTRB1, ITGA7, HYAL1, H2BC5, PROP1, LEMD2, ASXL1, CACNA2D2, JTB, C12orf76, MINDY1, BAZ2A, BDH2, ZSCAN31, H2BC15, HYAL3, FAM120A, WDCP, HR, GLTP, UNC5A, GJC1, NUP43, SLC39A1, SH3BP2, TRIM27, DDIT3, NCKIPSD, CDC25A, PCDH8, FCGR1A, BLTP3A, GLS2, NES, APEH, F12, ZKSCAN8, NAXE, CRHR1, RERE, NAA80, FBXW12, HECTD4, PMF1-BGLAP, MEX3A, NOP14, MLN, EIF6, CD63, WNT9B, GCLM, MYL6B, FKBP1B, PRSS16, UQCR10, H2AC11, MIP, ADAMTSL4, UBE2D3, FAM120AOS, MAPT, SLC75A1, PTGES3, NDUFAF3, LMNA, HMGN4, MBD6, LRPAP1, KANSL1, ABT1, MST1, AKT3, EIF3B, SF3B6, ANP32E, TAF11, UBA7, TCTN1, TCHP, ANKS1A, SLC9B2, MTAP, DNAJC14, RBM6, AMT, CAMP, MXD4, SPDEF, COXFA4L2, RAET1L, MYH7B, GPATCH4, MCL1, PFKFB4, UQCRC1, H3C12, ARHGAP27, B4GALNT3, OXCT2, SLC71A2, DUSP15, MST1R, GLI1, TTC24, PRPF3, KLHDC8B, DEF6, POFUT1, HPSE2, FMNL1, H2BC18, BCAN, NF2, GPN3, CELSR3, TREX1, CELA2A, NSD1, ZKSCAN3, SORCS3, CS, NME6, IHO1, INKA1, USP19, TMEM116, UST, TCTA, H4C8, VPS29, NMT1, CA14, PAN2, PRUNE1, RAET1E, TTLL9, PAX9, MYL6, RNF44, SUPT3H, ZFYVE28, LRP11, MEF2D, CARD19, DALRD3, CHST3, ZNF589, RGS14, ADD1, WNT3, RNF123, TMEM89, PPP1CC, SH2B3, NPR1, QRICH1, POLN, CEP170, PIP4K2C, FGF17, SACK1C, IP6K2, IFRD2, PA2G4, OAS1, ZMAT5, ZNF484, ILF2, AMIGO3, ULBP2, HAUS3, MLLT11, ERP29, UCN2, CISD2, FAM228B, ARL4C, PRIM1, GRM4, PHETA1, FICD, GMPPB, GRK6, SLC24A3, SUOX, H4C11, ILRUN, LATS1, KATNA1, CTSS, IL23A, CHRAC1, RFX5, MIPOL1, PPAT, BPIFA2, GRK4, AGO2, CDHR2, OR2J1
Column: pgen.1010977.s002.xlsx-N3-Unnamed_4
Caption: A, and B in **S1 Data**  Index of Supplementary Tables by order of appearance.(XLSX)  Click here for additional data file

Genes (375): OR12D2, SF3B4, ULBP2, IFRD2, GMPPB, TMEM116, OR2H2, NAXE, GDF11, APEH, CAMP, RASSF1, EIF3B, ATRIP, C3orf18, ABI3, BLOC1S1, C3orf62, TMEM89, TULP1, H4C7, SLC71A2, SORT1, MYLK2, CELA2A, H2BC11, GPX1, DMTN, H2BC15, SLC6A13, SCUBE3, UQCRC1, MEF2D, UBA7, GRM4, MEX3A, OXCT2, NF2, H2BC12, H4C4, GNGT2, BPIFB6, ABT1, HEXIM1, IFT81, BSN, HYAL3, LMNA, H2AC7, FAM120A, LRPAP1, PRSS16, H2AC12, ZSCAN31, H2AC8, H2BC13, BTN2A2, POFUT1, COXFA4L2, CHST3, PLEKHO1, TP53I3, UBE2D3, H4C1, BCAR3, SLC17A3, MON1A, SORCS3, GCLM, H1-3, ILRUN, GIT2, TRIM27, OR2J1, MARVELD3, H3C3, NMT1, B4GALNT3, POLN, TMA7, ATP5F1B, FICD, SLC24A3, MTAP, TAF11, ADAMTSL4, CDHR2, H2BC3, QRICH1, SNX8, DBN1, H2AC11, ZFYVE28, RERE, RNF123, ZSCAN16, PRUNE1, ZNF184, WNT9B, SLC39A5, REEP4, CEP170, ADD1, SUPT3H, TTLL9, POM121L2, GLS2, ARL4C, UBD, HAPLN2, TMEM184A, PCMT1, SH2B3, PIP4K2C, GNAT1, MLN, PHETA1, H3C10, FAM120AOS, SNRPC, PA2G4, TNIP2, DALRD3, ZKSCAN8, MIP, AMIGO3, PTGES3, NDUFAF3, SPATA32, FCGR1A, ZMAT5, TIMELESS, P4HTM, BPIFA2, C12orf76, H3C11, NICN1, ATP2A2, PLAGL2, MINDY1, RNF44, MACF1, PCDH8, H2BC5, HR, HECTD4, SLC9B2, MLLT11, NCOA6, BLTP3A, LATS1, ZNF589, RNF11, PAX9, PROP1, ADAR, CNNM1, SH3BP2, PAICS, GRK6, FGF17, MCL1, PRPF3, NDUFS5, HPSE2, GLI1, NUP43, TREX1, GLTP, SF3B6, KANSL1, LRP11, ARHGAP27, WNT3, NME6, HPS1, IMPDH2, ZCCHC14, ANAPC7, H1-4, CACNA2D2, ERI1, H2AC17, H2BC14, PMF1, DEF6, PLD5, NACA, H3C12, AP1B1, TTC24, VPS29, HMGN4, MAPT, FKBP1B, C20orf173, H4C6, ERP29, IP6K1, FGFR4, PPTC7, PACSIN1, BAZ2A, H2AC14, MAFK, CS, CD63, H2AC15, MTMR11, SEMA3F, KATNA1, H4C9, CCDC71, TRAIP, FAM216A, HYAL1, CTSS, CHRAC1, INTS1, F12, RAET1G, MXD4, IHO1, UQCR10, SUOX, IL23A, ILF2, ITGA7, CDHR4, TCTA, MYL2, RAET1E, RBM5, CELSR3, H2BC17, SLC25A20, JTB, GFAP, ZBTB39, TMEM115, PMF1-BGLAP, OAS1, PSMG3, UST, ANP32E, ANKS1A, CREB3L4, H4C2, HYAL2, COL7A1, PRIM1, LEMD2, FAM228B, AMT, CCDC51, DBF4B, H4C12, LRRC37A, CELSR2, GJC1, WDCP, OTUD7B, RBM6, H3C2, PROCR, CIMIP7, H4C5, SDCCAG8, PAN2, ELFN1, GNAI2, KLHDC8B, CTRB1, HEMK1, H4C11, HTT, KLHL29, MYL6B, SPDEF, ZSCAN12, GPATCH4, RHOA, DUSP15, CRHR1, STH, ZNF76, DDX41, BCAN, PFKFB4, CAMKV, TCHP, AHCY, H3C4, NES, ZKSCAN3, NCKIPSD, MYH7B, BTN1A1, H4C8, BTN3A2, PFN3, NHLH2, H2BC18, RAET1L, NSD1, NXPH4, RCCD1, ARHGAP9, CTRB2, LSMEM2, BDH2, DAG1, USP19, H3C8, BCAR1, ZNF322, LAMB2, ANKRD13A, UNC5A, RFX5, GRK4, MST1R, PPP1CC, SPRYD4, B4GALT7, AGO2, CDC25A, NOP14, MBD6, ZNF484, CA14, DDIT3, MYL6, ARPC3, H2AC13, MST1, GPN3, H4C13, MIPOL1, IP6K2, DNAJC14, GINM1, H3C1, EIF6, FBXW12, H3C13, SLC75A1, H3C6, H2AC4, MFHAS1, UCN2, SPPL2C, TCTN1, ASXL1, HSD17B6, CISD2, ARL17B, PRKAR2A, SACK1C, GAS2L1, INKA1, GABBR1, SLC39A1, SLC26A6, AKT3, RGS14, CARD19, NPR1, PLEKHM1, USP4, FMNL1, ETV3L, HAUS3, PPAT, PLEKHA1
Column: pgen.1010977.s002.xlsx-N3-Unnamed_5
Caption: A, and B in **S1 Data**  Index of Supplementary Tables by order of appearance.(XLSX)  Click here for additional data file

Genes (145): UBA7, PRKAR2A, YEATS4, H4C2, ABHD17C, POM121L2, VPS29, H2BC14, BTN2A1, ZSCAN23, RAET1G, ALDH2, ARL17A, TCTA, H4C13, BTN2A2, IFT81, PLEKHA1, H3C3, ZSCAN9, WDR6, PLEKHM1, ZKSCAN3, P4HTM, SDCCAG8, CHST3, BSN, MRPS14, HJURP, MXD3, TARS2, HTRA1, SUPT3H, WNT3, H2BC13, DR1, CPS1, FAM120AOS, NCKIPSD, NKAPL, MAPT, ARIH2, NSF, RPRD2, QRICH1, DPYD, DCC, HMGN4, ZKSCAN8, PPTC7, ERGIC3, LYZ, ZNF391, RDH16, H4C3, FXN, GINM1, KIF3B, CDKN2A, TMED5, STAT6, ATXN1L, TMEM170A, H4C11, SPDEF, LRCH1, IP6K2, MST1, NUDT18, BMP8A, CRHR1, SUOX, CDKN2C, NICN1, FHL5, USP4, ING3, RCCD1, SNRPC, BLTP3A, C12orf76, LANCL1, HR, BTN3A1, CAMKV, PTK2, STH, ONECUT2, DALRD3, TERF1, SLC39A8, DENND2C, FAM216A, BTN3A2, ERBB3, ARL17B, NUFIP2, PPP1CC, AMT, BTN3A3, MIPOL1, CEP170, LATS1, CEMIP, LRP11, MACF1, GDF5, KANSL1, ANKS1A, GPX1, ZNF165, RPS26, SLC24A3, UFL1, ZSCAN31, PPIL4, PCMT1, UBXN2A, ECM1, CDKN2B, GMPPB, RABGAP1L, SDR9C7, ZSCAN16, WDCP, CEP250, GRK4, LRRC37A2, RBM6, SLC22A3, SEMA3F, GPR52, ARMS2, UQCC1, KATNA1, CABP7, H1-2, CFDP1, PRSS16, LRRC37A, NUP43, SPPL2C, ILRUN, CNNM1, RNF123
Column: pgen.1010977.s002.xlsx-N4-Unnamed_4
Caption: A, and B in **S1 Data**  Index of Supplementary Tables by order of appearance.(XLSX)  Click here for additional data file

Genes (141): CABP7, TARS2, BTN3A3, MAPT, BTN2A1, RDH16, ZSCAN31, TCTA, RPS26, ARIH2, SLC22A3, SLC24A3, ALDH2, UFL1, CEP250, ZNF391, ZKSCAN8, ING3, BLTP3A, FHL5, CAMKV, IFT81, LRRC37A, ERGIC3, ANKS1A, CDKN2B, USP4, MIPOL1, RABGAP1L, VPS29, LRP11, ZSCAN16, RBM6, SUPT3H, KATNA1, MST1, ONECUT2, GPX1, ATXN1L, ECM1, SEMA3F, WNT3, ARL17B, PLEKHM1, STAT6, H1-2, CDKN2A, POM121L2, SDCCAG8, CHST3, HTRA1, NUP43, MRPS14, UBA7, PRKAR2A, NKAPL, ZKSCAN3, ARL17A, DPYD, PPIL4, NCKIPSD, ZSCAN9, UQCC1, P4HTM, ILRUN, FXN, LRCH1, SLC39A8, SPDEF, CEP170, H2BC13, RPRD2, LRRC37A2, WDCP, SNRPC, PLEKHA1, BMP8A, RNF123, ZNF165, H4C3, RAET1G, STH, CPS1, HJURP, MXD3, GMPPB, GDF5, CNNM1, PPP1CC, H2BC4, TMED5, ERBB3, IP6K2, CDKN2C, SUOX, BTN2A2, PTK2, HMGN4, SDR9C7, ZSCAN23, GINM1, GRK4, FAM120AOS, LANCL1, CFDP1, DR1, DENND2C, CRHR1, TMEM170A, SPPL2C, LYZ, DALRD3, RCCD1, BSN, CEMIP, NSF, MACF1, KIF3B, BTN3A2, YEATS4, QRICH1, PPTC7, WDR6, C12orf76, LATS1, PRSS16, AMT, PCMT1, UBXN2A, FAM216A, ARMS2, TERF1, HR, DCC, GPR52, ABHD17C, NICN1, KANSL1, BTN3A1, H4C11, NUFIP2
Column: pgen.1010977.s002.xlsx-N4-Unnamed_5
Caption: A, and B in **S1 Data**  Index of Supplementary Tables by order of appearance.(XLSX)  Click here for additional data file

Genes (98): TULP1, KATNA1, FAM216A, HMGN4, SEMA3F, DMTN, NUP43, AMT, CTRB1, RNF123, NCKIPSD, PLEKHM1, LRPAP1, SDCCAG8, STH, SUPT3H, BLTP3A, LATS1, ANKS1A, H4C13, TP53I3, HR, H2BC14, ITGA7, VPS29, ULBP2, GRK4, SLC24A3, H4C8, PCMT1, TCTA, MYL6B, NAXE, PPP1CC, PLEKHA1, CNNM1, H2BC13, C12orf76, H4C11, USP4, GIT2, MAFK, CHST3, KANSL1, TMA7, RAET1G, ZKSCAN8, POM121L2, MST1, H4C2, GPX1, MAPT, ARL17B, UBA7, PRKAR2A, WNT3, PRSS16, LRP11, PMF1-BGLAP, GINM1, SNRPC, ZSCAN16, RBM6, RGS14, FAM120AOS, BTN2A2, ZKSCAN3, MIPOL1, HEMK1, QRICH1, HYAL3, PPTC7, ZSCAN31, CRHR1, SPDEF, SPPL2C, H3C3, RCCD1, WDCP, UCN2, P4HTM, BTN3A2, HSD17B6, NICN1, BSN, DALRD3, LRRC37A, ILRUN, SUOX, GMPPB, NDUFS5, IP6K2, CTSS, CEP170, TREX1, IFT81, FAM228B, CAMKV
Column: pgen.1010977.s002.xlsx-N5-Unnamed_4
Caption: A, and B in **S1 Data**  Index of Supplementary Tables by order of appearance.(XLSX)  Click here for additional data file

Genes (95): NUP43, NAA80, FAM120AOS, CHST3, TULP1, STH, VPS29, SPPL2C, ITGA7, GRK4, ZSCAN31, BSN, RCCD1, DMTN, CRHR1, SNRPC, PLEKHM1, HEMK1, NDUFS5, WNT3, POM121L2, KATNA1, ZKSCAN3, H4C11, HYAL3, HSD17B6, MYL6B, PPTC7, MST1, NICN1, BTN3A2, RBM6, PLEKHA1, KANSL1, ULBP2, NCKIPSD, P4HTM, PRSS16, C12orf76, ZKSCAN8, FAM216A, SEMA3F, GIT2, ILRUN, CTSS, IFT81, MIPOL1, LRP11, MAFK, WDCP, TCTA, GINM1, PPP1CC, SDCCAG8, UBA7, PMF1-BGLAP, HMGN4, PCMT1, RAET1G, TMA7, ANKS1A, IP6K2, PRKAR2A, AMT, CNNM1, FAM228B, HR, SUOX, H2BC13, CAMKV, RGS14, ZSCAN16, ARL17B, LRPAP1, CTRB1, SLC24A3, DALRD3, GPX1, USP4, GMPPB, CEP170, BLTP3A, QRICH1, TP53I3, H4C8, LRRC37A, RNF123, SUPT3H, SPDEF, LATS1, TREX1, UCN2, BTN2A2, MAPT, NAXE
Column: pgen.1010977.s002.xlsx-N5-Unnamed_5
Caption: A, and B in **S1 Data**  Index of Supplementary Tables by order of appearance.(XLSX)  Click here for additional data file

Genes (172): PLEKHA1, SUPT3H, MACF1, UBA7, ZSCAN12, BTN3A2, C20orf173, HPSE2, H2BC14, RBM5, ZNF76, H2BC17, GPN3, H3C10, PPP1CC, MIPOL1, H4C4, MAPT, MFHAS1, GPX1, SLC25A20, KLHDC8B, LRP11, H2BC11, TRIM27, ZNF184, SACK1C, CCDC71, ZSCAN31, APEH, PCMT1, NOP14, SCUBE3, LAMB2, H2AC13, RERE, PPTC7, ATP2A2, H4C9, H3C12, RNF123, CA14, MEF2D, USP4, DAG1, BCAR1, H2AC4, ADD1, OR2J1, INKA1, IMPDH2, SPDEF, H3C11, C12orf76, SH2B3, PLEKHM1, ABT1, USP19, H4C2, H3C3, QRICH1, H4C1, ILRUN, C3orf62, TCTA, FAM216A, H2AC14, H2AC7, RAET1E, P4HTM, SUOX, NCKIPSD, GRK4, H4C12, SLC24A3, GINM1, PRPF3, HR, H2AC11, IHO1, CIMIP7, ZSCAN16, SPPL2C, TTC24, KANSL1, TCTN1, MON1A, BTN1A1, SLC17A3, WNT3, IFT81, STH, H4C5, LRRC37A, HMGN4, MST1, ZMAT5, NSD1, BTN2A2, SNRPC, H2AC15, VPS29, KATNA1, CAMKV, BLTP3A, ZKSCAN8, ADAMTSL4, H2BC12, UQCR10, H2AC17, GNAT1, KLHL29, RAET1G, ANAPC7, SLC75A1, HECTD4, ZBTB39, H3C2, ASXL1, H4C11, WDCP, PRKAR2A, MST1R, H2AC12, H2BC3, DALRD3, CDHR4, H3C1, AMT, NICN1, ARL17B, CNNM1, SH3BP2, ARHGAP27, AMIGO3, RCCD1, PRSS16, AGO2, RBM6, PACSIN1, TRAIP, H2BC15, H3C8, ARPC3, LATS1, GMPPB, ANKS1A, CRHR1, RHOA, NUP43, BSN, ZKSCAN3, FAM120A, CEP170, ZNF322, MLN, H4C13, SEMA3F, ANP32E, FAM120AOS, CHST3, FGFR4, H3C4, H2BC5, SDCCAG8, NDUFAF3, H2BC13, IP6K2, IP6K1, POM121L2, SORCS3, CELSR2
Column: pgen.1010977.s002.xlsx-N6-Unnamed_4
Caption: A, and B in **S1 Data**  Index of Supplementary Tables by order of appearance.(XLSX)  Click here for additional data file

Genes (151): TCTA, DALRD3, SDCCAG8, ANAPC7, NSD1, MST1, SPDEF, GNAT1, CCDC71, MAPT, ANKS1A, C3orf62, NOP14, LRP11, WNT3, CDHR4, SACK1C, DAG1, RNF123, BTN3A2, H4C11, LATS1, ARHGAP27, KLHDC8B, AGO2, ARPC3, SH2B3, KATNA1, MST1R, UBA7, USP4, BTN2A2, SH3BP2, BCAR1, RAET1E, TTC24, FAM216A, ANP32E, ZSCAN12, WDCP, HPSE2, ZKSCAN8, ARL17B, H2BC5, ZKSCAN3, ADD1, LAMB2, SLC24A3, KLHL29, BLTP3A, ZBTB39, RHOA, PLEKHM1, SLC25A20, CRHR1, H3C12, ABT1, MFHAS1, GPN3, UQCR10, ASXL1, NCKIPSD, HMGN4, SCUBE3, P4HTM, ADAMTSL4, USP19, H2BC11, GINM1, HR, IP6K1, H3C4, BTN1A1, TRIM27, APEH, PPP1CC, ZNF76, PLEKHA1, SLC17A3, SUOX, H2BC12, GRK4, MEF2D, QARS1, HECTD4, H2AC11, LRRC37A, C20orf173, CAMKV, SLC75A1, ZNF322, FAM120A, RBM5, STH, AMIGO3, C12orf76, NUP43, ZMAT5, SUPT3H, SNRPC, INKA1, SPPL2C, PRSS16, CELSR2, RBM6, TCTN1, IMPDH2, KANSL1, TRAIP, CNNM1, ZNF184, PCMT1, GMPPB, PACSIN1, BSN, IFT81, MIPOL1, IHO1, PRKAR2A, H2AC13, ZSCAN16, ZSCAN31, SEMA3F, ATP2A2, IP6K2, SORCS3, POM121L2, CHST3, AMT, CA14, QRICH1, CIMIP7, FGFR4, H2BC13, NDUFAF3, H2BC15, GPX1, H2AC7, FAM120AOS, OR2J1, CEP170, MON1A, RCCD1, MLN, RERE, PPTC7, PRPF3, RAET1G, NICN1, ILRUN, VPS29
Column: pgen.1010977.s002.xlsx-N6-Unnamed_5
Caption: A, and B in **S1 Data**  Index of Supplementary Tables by order of appearance.(XLSX)  Click here for additional data file

Genes (75): PCMT1, H4C2, H4C13, VPS29, PPP1CC, TCTA, RAET1G, SUPT3H, CRHR1, POM121L2, KANSL1, P4HTM, QRICH1, WDCP, LRRC37A, NICN1, ZSCAN31, MAPT, CEP170, SNRPC, BSN, SEMA3F, CAMKV, BTN3A2, FAM216A, PLEKHA1, AMT, NCKIPSD, DALRD3, CNNM1, BLTP3A, KATNA1, UBA7, GRK4, PRSS16, RNF123, BTN2A2, GMPPB, H3C3, SUOX, H2BC13, MST1, SPPL2C, ZKSCAN8, PPTC7, STH, PLEKHM1, SLC24A3, NUP43, ILRUN, ZKSCAN3, HR, FAM120AOS, SPDEF, GPX1, GINM1, LRP11, H2BC14, IFT81, C12orf76, H4C11, WNT3, SDCCAG8, PRKAR2A, USP4, MIPOL1, CHST3, IP6K2, RCCD1, ARL17B, ZSCAN16, LATS1, RBM6, HMGN4, ANKS1A
Column: pgen.1010977.s002.xlsx-N7-Unnamed_4
Caption: A, and B in **S1 Data**  Index of Supplementary Tables by order of appearance.(XLSX)  Click here for additional data file

Genes (71): LRP11, ARL17B, KATNA1, KANSL1, GPX1, MAPT, WNT3, CRHR1, NUP43, NCKIPSD, IFT81, CEP170, FAM120AOS, GINM1, RCCD1, P4HTM, MIPOL1, RNF123, ILRUN, PCMT1, SUOX, PPP1CC, DALRD3, PPTC7, STH, SNRPC, QRICH1, ZKSCAN3, H2BC13, PLEKHA1, AMT, ZSCAN16, CHST3, RBM6, WDCP, PRKAR2A, SDCCAG8, SPDEF, ZKSCAN8, SEMA3F, C12orf76, SUPT3H, BTN3A2, GMPPB, UBA7, GRK4, CAMKV, POM121L2, BLTP3A, HMGN4, CNNM1, ZSCAN31, ANKS1A, SLC24A3, RAET1G, NICN1, FAM216A, LRRC37A, VPS29, LATS1, TCTA, USP4, HR, PRSS16, MST1, PLEKHM1, SPPL2C, BTN2A2, BSN, H4C11, IP6K2
Column: pgen.1010977.s002.xlsx-N7-Unnamed_5
Caption: A, and B in **S1 Data**  Index of Supplementary Tables by order of appearance.(XLSX)  Click here for additional data file

Genes (287): ZSCAN12, GPM6A, DNMT3B, ATP2A2, IQSEC3, TCTN1, MFHAS1, SPOCK2, ABT1, FHL5, PCDH17, OASL, SLC44A4, EXD2, PGBD1, NMT1, TENM2, BTN3A2, CFB, LRFN5, CALB2, UFL1, POC1B, RHOA, ASXL3, CELF4, TCF4, MLLT10, PTPN11, XKR6, MRPS14, TEAD1, ANAPC7, CEP170, LRP1, FAM120AOS, GDF5, OAZ3, SCAI, TSKU, NKAPL, ZBTB46, FXN, MST1R, INTS3, ITIH4, IST1, EHMT2, TRIM38, DLST, RNF123, NCOA6, SUGP1, LRCH1, VPS33B, RBM6, QTRT1, AFF3, GBF1, FNIP2, RDH16, SGIP1, HLA-F, SORCS3, MIPOL1, ASTN2, RBBP8NL, MSH5, SPDEF, KATNAL1, SNRPC, TARS2, IPO9, RANBP1, CDKN2B, MAPK6, PHLPP2, RBM5, ACTN2, MSL2, DGCR8, NT5DC2, PHACTR1, COMMD7, SLC24A3, HORMAD2, ILRUN, BTN2A1, DENND1A, GNL3, GRK4, TMED5, CRHR1, PCDHGC4, TSPAN12, FOXP1, ZSCAN31, MAD1L1, POM121L2, PSORS1C1, MVK, CHST3, DCAF5, YLPM1, UQCC1, AMBRA1, SPIRE2, LRP11, ZCCHC2, SLC25A21, NSF, DCAKD, UBE3B, ZFP57, MEF2D, FHIP2B, SH2B3, ROBO2, TCTA, NFKBIL1, PLCE1, LATS1, SNX10, JAKMIP3, DPYD, PHB1, POC1B-GALNT4, PCCB, LTA, SDR9C7, PACSIN1, CADM1, UBE2D3, MYO1H, PCDHGC3, PBRM1, H3C12, HIVEP1, PDE4B, LANCL1, MMAB, DCC, LSAMP, MAN1A2, PRPF3, TMOD2, CCDC18, CLEC16A, PRDM16, KCNC2, CPSF6, NOP14, ZSCAN23, TRAIP, DR1, ONECUT2, INKA2, HNF1A, MARVELD3, KLHDC8B, KMT5A, BSN, ZNF462, CBFA2T3, PCDHGA12, FAM120A, DNM2, KLF7, STK32B, RERG, PLEKHA1, CAMK1D, EFHB, ATXN1L, ZNF821, IHO1, HSPA1L, TRPC4AP, SEMA3F, ATF6B, ZNF165, WNT3, ALDH2, SLC17A3, ZKSCAN3, TMEM170A, TNKS, HLA-DQB1, HVCN1, GLIS3, NSD1, ZKSCAN8, SLC17A4, STAT6, PURG, CEP250, TRPM7, PITPNM2, FAF1, IFT81, PPP1R3B, SDCCAG8, ATG13, CDKAL1, ECM1, SLC44A2, TAT, MACF1, BACE2, KATNA1, DPEP1, NCAM1, NTM, MSRA, GGT7, IP6K1, GATA4, TRAF3, UQCC5, FOXA3, ERBB3, APEH, LIN28B, CCDC33, GALNT16, KCTD10, DPF3, USP4, NUP43, AGO2, KIF6, DAG1, H2BC15, ZBTB20, MAML3, SBNO1, TRPM8, HHIPL1, RBFOX1, CAMKV, ABHD17C, ZSCAN9, FOXP2, RNF213, ZSCAN16, IRAG1, ASCC2, STAB1, EDEM2, GALNT4, ZNF322, CFDP1, MICB, RAB5B, HJURP, SDK1, NOL4L, NRXN1, CDHR4, BTBD16, CIMIP7, CPS1, ERGIC3, C2, TNXB, PLA2G4A, NME7, CELSR2, F2, STAG1, MPHOSPH9, PCMT1, MON1A, ZKSCAN4, ILF3, RABGAP1L, FAM167A, RAD9B, CEP128, DGKZ, AP1G1, BLTP3A, DENND5A, SP4, SLC44A5, PCDH9, RPRD2
Column: pgen.1010977.s002.xlsx-O-Gene-based_GWAS_MAGMA_analysis
Caption: A, and B in **S1 Data**  Index of Supplementary Tables by order of appearance.(XLSX)  Click here for additional data file

Paper: PMC10602383 (part 1 of 3)
